Source: Rummagene, which extracts columns of genes from supplementary tables. Genes are given as human symbols even where the study used another organism, and not in the table's order.

Genes (5): DLEC1, FAT4, PTEN, RB1, ATG16L1
Column: cancers-12-03454.nxml--Target
Caption: DLC-1 (while enhancing EMT, [152]) and FAT4 in CRC tissues or cell lines [153], (**Table 7**)  Elevated (+) miRNA-106b levels are shown, as are their target genes, their biological effects and whether these factors can sensitize cells to certain therapeutic agents. The cell types indicate the types of cells characterized. CD, Crohn’s Disease; CRC, colorectal cancerRBATG16L1PTENp21 (indirectly)DLC-1FAT4

Paper: PMC7699684
